Paper: PMC2671847
Gene lists read by software from the paper's tables and supplementary files (Rummagene). Names were converted to human gene symbols, whatever the organism studied; row order is not kept.

Column: pone.0005415.s003.xls-all_genes-HancockUP
Caption: results for all genes from the analysis of differential expression can be found in **Table S1**  Differential expression - genelists. List of differential expression values and annotation (ΔKD-ΔET) for all genes/probesets and for subsets meeting significance level cutoffs (GS1, GS2).(2.18 MB XLS)  Click here for additional data file
Genes (450): TFAP2B, SMOX, NUP107, SSH1, GLG1, CSPG5, KHDRBS1, SMC4, PRKCB, CYRIA, NRG1, DLGAP5, SRSF3, CDC6, TCP1, SLC37A4, PTGER3, RPL13, SLC24A3, FADD, MSX1, DUS1L, LUC7L3, LY96, NELFCD, KIF15, MPHOSPH6, DBF4, MYOM2, NOL9, TYMS, PAXIP1, GSR, BLMH, CDCA8, GNL2, IPO4, NCKAP1L, ARHGEF6, SLC39A4, TCF3, CITED2, POLD3, POLA2, PDHA1, CEBPB, SH3GL3, SRSF1, KHK, USP1, RFC3, LRIG1, MCM7, KIF14, MDFI, GART, MRPL35, RFC5, ZDHHC3, ATAD2, SUMO1, CDH11, FBL, SEH1L, EIF5B, MCM4, ACTR6, RNASEH2A, RPIA, GLS, ADRB3, RCC1, TMEM131, PTBP1, UAP1, DTYMK, EZH2, KMO, CRLF3, RGL1, CEP85, CES1, WDR47, PPIF, ASIC2, FOXM1, GCH1, SSX2, DYRK3, NDC1, NGFR, CELSR2, NAP1L1, MRPS27, WDHD1, HMGB3, PAICS, MDC1, SLC25A21, PPP2R2A, RAD54B, GATA2, MSH6, SLC20A1, PBX1, UNC13B, SKP2, ORC2, CLEC11A, SMC2, ANP32A, TARDBP, CD83, PPM1G, ILF3, NUP155, PRMT1, SLC17A7, RAP1GAP, GSTM1, EPHB3, MKI67, CDK14, MKKS, BRD1, CHAF1B, FCGRT, AKAP7, RRM1, NIF3L1, NUP88, ARHGAP19, TBC1D15, HSPH1, XPO7, GLCE, OLFM1, CAB39, AURKB, EFNB1, AMACR, DCLRE1B, CCNB2, CDKN3, DKC1, RYBP, NKX2-2, HIP1R, MYD88, GSTM4, GNAI3, CBX5, MYC, TMEM47, HEXIM1, RAD51AP1, HIBCH, BGLAP, JAK1, CCNF, NMI, SYT1, BCCIP, PKNOX1, MTX1, SOX11, GTSE1, NUP58, TRA2B, TIA1, ITGB3BP, HOOK1, XDH, GGA2, RCOR1, TIMELESS, PTTG1IP, SALL2, AIMP1, SRPK2, GYG2, GAS1, STEAP1, SRSF7, EXT1, PABPN1, RPA2, NEO1, FDX1, SPAG5, BAMBI, CPVL, EXO1, ABI2, FNBP1, TNS1, MRPL19, HMGN1, UMPS, CSE1L, HELLS, ACTN2, SLC1A4, ACP1, EIF2B5, NXT2, RBMX, RAD51C, MYO10, NOL8, NET1, CNOT1, PTPN14, IVNS1ABP, PRRX1, AASDHPPT, DNAJA3, MCM5, FLRT2, TMEM70, GMNN, PSRC1, MEN1, SLBP, NBN, RAD51, PADI2, PATZ1, KIFC3, MRPL39, ACACB, SDHB, NSD2, CENPN, IDH3B, PBX2, HAP1, USP33, STK32B, AURKA, LAMB3, YPEL5, NGDN, BLM, DAPK1, PA2G4, ZNF232, CHEK1, PSME3, NELFE, FEN1, DONSON, DMAC2L, DIMT1, IRS2, NASP, ELAVL1, ACIN1, SHMT2, POLE2, DEPDC1, POP1, FZD1, GNL3, CDC45, TAF5, GSTM2, GMFB, PTPN13, PCDH17, BUB1, ATP13A2, CSTF1, PDSS1, SRPK1, EPB41, NELL2, UBE2V2, R3HDM1, SKIC2, GALNT7, RCHY1, CLDN1, PHGDH, NUP205, NEK4, MTMR4, HNRNPD, CHORDC1, IL1RAP, SFPQ, CHAF1A, METTL17, UPF3B, MCM10, TRHDE, NDUFS2, CEP55, DCP2, DHX9, ICMT, MAD2L1BP, PLK1, RHOH, HSPA14, PPP6C, CAD, RAE1, NDUFS6, VEGFA, NUP50, KIF2C, SNRPA1, MEIS1, AKAP8L, ASRGL1, NOP56, HS2ST1, ZNF200, SORD, SIRPA, RAN, CUL1, CENPM, PPP1R1A, PFAS, KDM5B, CCP110, TNNT1, PAPOLA, RANBP1, SERBP1, NR0B1, LBR, ABCB6, CDCA3, LSM4, RMI1, SSRP1, PASK, BACE2, HMGN5, WDR12, NPY1R, PRUNE1, WDR77, ZNF106, DARS1, TACC3, FANCA, PRIM1, DNAAF5, TRIM2, TRIB1, NCAPH, FADS1, NUP37, TOP2A, AHCY, CSTF2, BIRC5, DDX46, MTHFD1, MACROH2A2, POU3F1, APEX1, MSC, HMGCR, DNAJC11, CLCN3, DNMT1, CACNB2, CS, FKBP4, SMARCC1, SMAD6, AMMECR1, NUDT1, TMPO, RUNX3, LMNB1, RIDA, RBBP8, CAV2, FUCA1, ID2, ORC1, MRPL42, CDC7, SRR, DUS4L, ADH5, GPSM3, TMEM97, CDC20, HIPK1, RNF44, GRK5, NFYA, LSM2, FLI1, MRPS31, NFATC2IP, WASF1, ISL1, LDB2, PPFIA3, PDIA5, CTPS1, RXYLT1, DBN1, ECT2, CCK, NUDT11, RNASEH1, SLC43A1, LANCL1, EXOSC8, MAPT, RSBN1, GNPAT, RFC1, DCLRE1A, DAPK2, E2F5, SH2B3, DNAJC12, TSN, NUP85, CCND2, CENPA, MRPS14, EXOSC2, MRPS7, PCCA, PXMP2, CDT1, ARMC8, PRC1, CAV1, GMPS, RELA, MAPRE1, SLC5A6, TCERG1, PPP1CC, TPX2, PEG3, PFKP, SRRM1

Column: pone.0005415.s003.xls-all_genes-HancockDOWN
Genes (196): GOLT1B, HSPA13, COL6A2, ACSL1, CASK, LAMA5, ADAM19, XBP1, FARP1, GAB2, ECM1, LOX, PDLIM4, SRPX, SP100, NEK7, SCHIP1, IGL, RBMS1, CSRP2, P4HA2, CCN1, MAST2, TLE1, TNC, ADM, RAI14, DENND5A, RIMS3, PEA15, TSPAN4, DKK1, ID1, IL32, UCHL1, ISL1, EHD3, PGF, CHST3, SEC24D, PMP22, LOXL2, BHLHE40, TGFBI, SRPX2, TROAP, NFKB1, LYN, NOL3, TGFB2, CHN1, ELOVL1, SPARC, SAT1, CDKN1C, APC2, CST3, NUCB2, TFPI2, ARHGAP29, BCL7B, S100A10, SYT11, SPRY1, SATB1, NR3C1, PROS1, COL5A2, COL1A2, SNAI2, AK1, PAPSS2, FAM3C, HOXB2, CD44, BLVRA, SPRY2, TLN2, NT5E, AKT3, SH3GLB1, CREB3L2, ADCY9, AKAP12, HEG1, SCPEP1, NFASC, ABLIM1, CRMP1, FBN1, MXD4, YPEL1, CALU, BTG1, FOXM1, MYOF, GATAD1, MEIS2, INA, PTH1R, PLAU, MARCKS, CDC25B, MEF2D, GPC1, MMD, COL6A1, ITGA7, CXCL8, FOSL2, HEBP2, SFRP1, L1CAM, SYNPO, LPCAT4, SERINC3, BMP1, CXCL12, PALLD, PEG10, NR2F6, BMP7, APBB2, COL3A1, ITGA5, MYO6, TNFRSF1A, RHOBTB3, LRRC17, MTSS1, MANBA, NEFL, TPM1, FYN, TRAM2, PPIB, IL6ST, ATP1B1, DLGAP4, PPIC, NRBP1, PTGS1, SNX4, MGAT2, IL4R, TRAFD1, TDO2, SEC23A, CAMK2G, MDK, GBF1, ZFP36L2, CRYAB, DCTD, FLNC, OAT, IGFBP3, ASS1, CKLF, RGS5, MGLL, PLAUR, NPC2, RUSC2, NCAM1, MAPK1, NFIL3, GALNT1, RNASET2, PLAAT4, SYNM, TRIO, ZNF423, SEC61G, GLS, CDK2AP2, PLXND1, PPID, KIF5C, DUSP10, PBXIP1, CCL2, CEBPD, SFXN3, EMP1, UGCG, IGFBP6, SHB, NCOA1, S100A6, PLS3, MVP, GULP1, CAST, PIR, PTPN12

Column: pone.0005415.s003.xls-all_genes-GangwalChIP
Genes (268): NR0B1, SIM2, TBC1D1, TFIP11, ACTR6, DLX4, TEX264, ITGB2, TMEM230, PTPRG, SLC25A24, MAP3K7, MCRS1, TIMM10B, GMEB2, TES, CSK, EN1, RSL24D1, TAF7, PPFIA1, POR, SMARCD2, LSM3, UBXN8, ATP8A2, NDUFB3, PEX2, EPB41L3, ZNF672, UTS2, LRRC49, ZNF408, RBM3, SLC6A2, MRPS18A, ARF4, LYPLA2, EXOSC4, ABCB9, EXT1, AP3S2, TADA3, RGL2, SDC2, H4C3, MPST, SCLY, NGRN, LZTFL1, ZNF384, CSTF3, IPO13, DDX21, TMOD3, WWOX, IL16, CORO1B, SMUG1, TSG101, FAM32A, DMTF1, DUSP5, MOCS2, ACTB, KIFC1, IDH3B, PARP1, ZNF79, DDX19A, SLC30A9, NDUFS3, PLOD3, SCNM1, HMG20A, IPPK, F2R, C1QL1, MTMR9, NRBP1, ZNF668, TYW2, MRPL3, SYF2, CSRP1, DNAH7, AP2M1, METTL3, RAB28, TMEM100, REPIN1, RPL10A, NDUFB5, STAMBP, SLC35D2, NUP155, SNRPB, PDLIM1, ZNF26, FBXW2, TNS3, GYPC, KIAA0232, HOXB6, SERPINH1, IGFBP3, KATNB1, CACNB2, GATAD2A, SUMO1, SCRG1, DCTN5, ASB13, DHX8, MAGEF1, STRAP, IGF1, TFCP2, CCNT1, NR1H2, RPS19, RUBCNL, B3GAT3, NDN, ZDHHC6, LDHB, CLUL1, CCND2, CAV1, SLC1A4, CRADD, THYN1, GDF10, RPS6, FOXF2, SH2D4A, RGS12, PTPN9, TMEM33, TPD52, ARHGAP17, PIK3R4, EXOC3, LSM5, CDC37L1, GMPR2, CFAP298, RPL6, MCOLN1, FCGRT, DNAJB6, DERL1, TMCO1, TP53, UQCRH, GATA2, ATP6V1D, RAE1, RCC1, NR4A3, GOLGB1, SNRNP27, PCDHA12, FAS, LHFPL2, GGA1, UTP11, GLI3, TFE3, GRB10, MTMR4, GFPT1, SULF1, FABP5, RHOH, SYN1, PRKAG1, HSPA4L, RACK1, EMG1, CLGN, RASSF1, TGFBI, POLDIP2, TGFBR2, MACF1, ACIN1, TIMM10, MRPS31, NELFE, MPP1, DDX47, SGCE, SHC1, HOXA9, TJP1, MPI, UBE4A, CD79A, TSNAX, SUPT4H1, SNRPC, RNF220, GAB2, TLCD3A, GABPA, ARID3B, UROS, XRCC4, NEUROD6, DHX38, SLC25A37, COPS7A, DAXX, ARL4C, SEC24C, ARFGAP1, PSMC2, PLSCR3, CCDC9, IPO5, TPRKB, WDR55, FLI1, GNAI3, SNRPB2, ALDH3B1, CDK13, DUSP6, ZNF134, UBE2M, DYRK2, MRPL12, SLC9A6, ERBB2, TRMT5, LGR4, CDK2AP2, SECISBP2, TNPO3, U2AF2, TBX2, RTF2, KCNB1, CD2BP2, SCAND1, SMPD1, TSPAN31, FBXO38, BIN1, GRK5, PPID, SNX3, TM2D1, MTARC1, LDOC1, HBE1, PTX3, RBMX2, AAR2, BDNF, SUPT16H, SNRPE, PRR3, PRKCSH, H2BC12, NCSTN, GABRA5

Column: pone.0005415.s003.xls-GS1-Gene_Symbol
Genes (609): EFS, FHL2, PLCXD1, TMEM106C, TRIO, JAKMIP2, CENPF, IGSF3, DBI, LAMP2, DSTN, EGFL7, HTRA1, RBMS1, NUP205, TIMM13, MPHOSPH9, ANAPC15, CSRP2, RAD51AP1, NPTXR, MRPL23, FOSL2, CBR4, IVNS1ABP, KLF2, PHKA2, NTAQ1, ARHGEF1, SH2B3, TRAPPC12, DIMT1, CLIP1, PRIM1, PIP4K2A, FAM3C, PDSS1, ATIC, ATXN10, MID1, TFPI2, CCN2, EZH2, AHCY, UTS2, EFNB1, GGH, HOXB13, MYOF, BGLAP, TAF5L, MT1G, NUSAP1, IL13RA1, CLPP, WIPI1, LEPROT, GOLT1B, COA1, HSPA1A, PXDC1, DNMBP, MRPS31, RAB1A, KIF14, SRSF9, CACNB2, MANBA, PSRC1, TRPM4, GNG12, HOXD13, SAP30, IGFBP3, TYMS, SLC39A4, VCL, RPL10A, HBA2, KMO, PDCD2, MTHFD1, KIF15, RAMP1, RCAN1, MRPS16, SLC5A3, MKKS, SEC24A, SLC25A11, FOSL1, RNF141, ICE2, FADS1, AKR1C2, NUP85, BAG3, GRK5, MSH6, FAM111A, ZNF211, UPP1, WASF1, FSTL1, P4HA2, OLFML3, GINS1, FNBP1, AGBL5, SALL2, SEC23A, AKAP8L, DEAF1, PHLDA1, FBN1, TUFT1, CPQ, RAD54B, QSOX1, FBLN5, SEMA3C, MRPL57, ITGAV, GYG2, ARL2BP, CYLD, GADD45B, ZYX, GEMIN4, ZNF292, PLAUR, OAZ2, LRIF1, DLC1, S100A10, GBE1, GSTM2, ADM, MRPL48, DUSP5, COQ2, CHN2, PCCB, DVL2, HSPA13, NDST4, JRK, NDUFS2, MRPL22, MAFF, PTPN12, FUZ, ZDHHC3, CTPS1, POU3F2, UGDH, CCNB2, NCAPG2, EOLA1, PA2G4, SPRY2, ARHGAP29, ATXN1, FAM114A1, CAPRIN1, SCLY, MPI, GFPT1, UNG, SLC24A3, SGK1, SPRY1, NLGN4X, NKX2-2, COL5A2, ATAD2, NELFCD, ADCK2, SNAI2, PALLD, ATP1A1, DNAJB4, CARHSP1, GEMIN6, KLHL9, MYBBP1A, TSC22D3, AKAP7, PALB2, TBC1D31, CDC25B, TSPYL2, URI1, PCSK2, MT1H, GCDH, IPO5, PDXDC1, RNF111, LDB2, ATXN2, CNN3, PTGER3, PIM1, RTN4, UTP14A, XAGE1B, RHOQ, MT1F, PIGF, CELSR2, PRR3, MMP2, JAG1, SH3BP5, TPM1, BMPR2, PDE9A, ITGB5, NCAPD3, PDLIM2, ZWINT, MDFI, MRPS28, ACTR1B, RUVBL1, AAMDC, AMIGO2, SF3B3, GP1BB, NDUFA7, EIF2B3, THOP1, PAQR4, ADRA1D, FHIP2B, PKP1, MCM3, HSD17B8, IL1RAP, SERPINE1, MLLT3, FOXM1, ITGB3BP, ARHGEF10, TLE2, SH3GLB1, IL6ST, DAPK1, POLD3, NNMT, RIDA, SNX7, TLN2, NEMP1, DNAJB6, PAFAH1B3, PRORP, PMVK, LDAH, CDKN1C, TPX2, OLFM1, GFUS, ALDH7A1, RMI1, PEA15, CAVIN1, RRBP1, PRSS23, MYO1B, STX10, FBXO46, DTL, ZFP36L2, SIRT1, ASPH, TIMP2, COX7C, TSC22D2, DGAT1, MDK, NQO1, HOOK1, BCL11B, KIF18B, CBLB, CAP2, TVP23B, NFIL3, CEBPD, CADPS2, MEIS1, HERPUD1, TRAM2, RND3, DNAJB1, USP13, ATG101, WDCP, EXOSC5, PBK, ZC2HC1A, PPP1R1A, MELK, TFPI, RHBDF1, HBP1, CREB3L2, PAICS, NID1, LARP6, GPNMB, SLC26A2, ADAMTS1, RCOR1, AURKA, MAGED4B, DDB2, COX15, WDR12, CDKN1A, GLB1L2, HYOU1, CNOT7, SLC30A1, CCND1, RRM2, GRINA, GSN, GALNT1, RAB5A, NUP37, THTPA, CCK, CRIM1, PRKCB, LSM4, TCF7L1, SDC2, AMOTL2, MRC2, CREB3L1, PARVA, PRKDC, CDCA4, LMNB1, DNAAF5, OPN3, NT5E, CKAP2, KIF4A, CDC7, TOP2A, MT2A, DNAJC9, NCKAP1L, SERTAD2, FKBP3, GSTM4, XBP1, ZFTRAF1, MYOM2, SECISBP2, CHSY1, CDKN3, CENPU, ARL1, RHOH, MRPS34, TMEM97, FJX1, DNAJC16, MCUR1, MAPT, PPOX, MRS2, PTPN13, TACC3, PGF, RFC4, IDH2, ANGEL2, DNPH1, NEU1, ARHGAP4, CSPG5, SORD, COASY, ECT2, ITGB2, WNT5A, KLF7, TBCD, HEG1, CDC20, IRF3, MAD2L1, ILK, NXT1, OXLD1, SLC23A2, LYPD1, RCN1, DDAH2, MT1HL1, CEP192, TGS1, CLEC3B, FIG4, ELL2, TMEM9B, HJURP, CD59, CALD1, PXMP2, PFAS, NEUROD6, TAF9B, LARS1, NR0B1, CCNB1, SAMD4A, BACH1, TOB1, LIMS1, VRK1, PARP1, RPP25, RUSF1, NEK2, LTA4H, ACTA2, STEAP3, CHAC1, MBNL2, NHP2, SEC22B, TMCO6, LRP1, RAD51C, PTX3, NDUFB1, PIMREG, RBM14, KIF20A, GLG1, GTSE1, RAP2C, NUPR1, THBS1, SMAD7, FOXC1, PPIC, DENND2B, SNRNP35, TIMELESS, ATP2B1, DLGAP5, BTBD2, HELLS, H2BC5, RIOX1, CCL2, SUCLG2, PPP1R15A, LOX, EIF2AK3, CBR3, KIT, POLR3K, NOP56, CLEC11A, NELL2, GCLM, DCLRE1A, CCN1, TTK, ADAM9, APEX1, CAD, KATNB1, FOCAD, NUDT1, ARFIP1, QTRT1, LPP, LAMB2, DKK1, UGCG, NFYC, DHRS7, VGLL4, SAFB, MRPL35, SUPT16H, NUAK1, NRP1, DNAJC12, SSRP1, NUDT11, RNASEH2A, TECR, FANCI, WASHC2A, ATP5F1D, TROAP, GADD45A, LIMA1, ABHD6, MT1X, GNPAT, FNDC3B, RFTN1, GREM1, MCCC2, ZWILCH, MT1E, PRC1, DAB2, TCF7L2, COX8A, GRP, PMP22, KIF11, LAMC1, INPP1, DRAM1, ZDHHC4, FERMT2, EPAS1, OSTM1, RNGTT, CTSO, KNTC1, ZSWIM8, FARSA, GPX7, STAM, THYN1, POLA1, HMGB1, HMMR, CENPE, IFRD1, CYP26B1, FCGRT, RECQL4, PGM3, MCUB, STIL, OSGEPL1, SRPX, ARID5B, NME4, NCAPG, GSTM1, PCLAF, PHLDA2, MACROH2A2, ALG6, TAGLN, MPZL1, RBMS3, GAS1, CENPA, LSM8, ITM2A, SERPING1, HMOX1, INTS11, COG7, RIT1, CBX5, RRAS2, SOX12, TRAP1, GALNT10, SLC5A6, UBE2C, FASTKD1, STXBP2, NAV3, SQSTM1, BUB1B, RRAGC, MSH2, NPY1R, KDSR, SRPX2, GNAI1, KCTD12, ACTN2, CYB5A, PNMA2, STARD13, KIF2A, PLAU, ISYNA1, STEAP1, TGFBR2, TMEM127, ATF3, TNFRSF12A, CSNK1D, MICA, LIG1, OBI1, TRAF3

Column: pone.0005415.s003.xls-GS1-HancockUP
Genes (116): PTPN13, FCGRT, APEX1, TACC3, DCLRE1A, GTSE1, ATAD2, CDC7, ITGB3BP, MKKS, GSTM4, CENPA, PA2G4, MACROH2A2, NDUFS2, CCNB2, PFAS, ECT2, FADS1, CCK, MTHFD1, IL1RAP, CDC20, SSRP1, RNASEH2A, GRK5, NKX2-2, PRIM1, SLC39A4, DLGAP5, DNAJC12, GSTM1, LMNB1, SORD, RAD54B, SLC24A3, TOP2A, NELFCD, OLFM1, AURKA, GSTM2, RAD51AP1, GLG1, GYG2, KIF15, GAS1, AHCY, IVNS1ABP, BGLAP, NUP85, MYOM2, NELL2, HOOK1, TPX2, NR0B1, CDKN3, POLD3, RAD51C, PSRC1, ZDHHC3, CBX5, NUP37, MEIS1, CELSR2, DIMT1, PXMP2, EFNB1, CAD, TIMELESS, NCKAP1L, PPP1R1A, DNAAF5, PAICS, WDR12, MRPS31, MRPL35, MAPT, PRC1, TYMS, CTPS1, FOXM1, AKAP7, SALL2, CSPG5, NUP205, HELLS, LSM4, NUDT11, GNPAT, DAPK1, WASF1, PDSS1, NPY1R, STEAP1, LDB2, NUDT1, TMEM97, CACNB2, SLC5A6, RIDA, KIF14, KMO, RMI1, MDFI, SH2B3, RHOH, MSH6, CLEC11A, FNBP1, EZH2, PTGER3, RCOR1, NOP56, PRKCB, ACTN2, AKAP8L

Column: pone.0005415.s003.xls-GS1-HancockDOWN
Genes (54): NFIL3, ZFP36L2, LOX, MDK, TRAM2, SH3GLB1, CDC25B, CCL2, PLAUR, XBP1, TPM1, TFPI2, IL6ST, FOSL2, S100A10, PGF, GALNT1, IGFBP3, FAM3C, PALLD, PPIC, CEBPD, HEG1, PTPN12, GOLT1B, NT5E, P4HA2, ADM, CCN1, SEC23A, ARHGAP29, SRPX2, SRPX, RBMS1, SNAI2, COL5A2, TRIO, UGCG, CREB3L2, MANBA, FOXM1, HSPA13, TROAP, PMP22, PEA15, SPRY1, CSRP2, DKK1, FBN1, MYOF, CDKN1C, TLN2, PLAU, SPRY2

Column: pone.0005415.s003.xls-GS1-GangwalChIP
Genes (26): GFPT1, PTX3, IPO5, FCGRT, PRR3, DUSP5, RHOH, THYN1, SDC2, IGFBP3, PARP1, MRPS31, ITGB2, SCLY, NR0B1, SUPT16H, CACNB2, NEUROD6, UTS2, GRK5, TGFBR2, RPL10A, SECISBP2, KATNB1, DNAJB6, MPI

Column: pone.0005415.s003.xls-GS2-Gene_Symbol
Genes (1318): MON2, LDLR, NAV3, TMED3, COL6A1, UNG, MERTK, CALD1, MID1, LAMB2, RRM2, WASHC2A, DENND2B, PBRM1, ASXL2, WRAP53, APOO, PID1, BRF2, POLD3, PRIM1, STX3, CSPG5, GPS1, AKR1C2, SASH1, PBX2, LRIF1, EPB41L3, DNPH1, MIS18A, MFHAS1, SUCLG2, COX5A, FKBP1B, SCPEP1, AKAP17A, SNRNP35, TMEM127, EFS, PPA2, PARP1, PALLD, TMBIM1, RAB5C, FNTA, WDR77, MAF, EHD1, PEX7, GLT8D1, PDSS1, CCDC88A, LIG1, BTBD2, ZFTRAF1, NUP160, GBE1, MED22, LAMP2, CTSO, TMEM106C, NAIP, MEPCE, HDAC1, MAGED4B, AP1G1, CEP83, PTPN12, CCT7, RREB1, CLTC, PA2G4, ARHGAP1, HEBP1, WDCP, SOX12, VLDLR, ATF3, ZSWIM8, CCN1, HSPA9, TRAM2, KIF24, CYLD, TMEM9B, DEAF1, MAP4K5, KIF11, TFPI, MT1X, HEMK1, SHQ1, RAB35, PTMS, ABCE1, PDLIM5, SIRT1, PCDHA12, FTH1, RUVBL1, DUSP5, ALMS1, MLLT11, CDC40, SSX1, H2AC6, RND2, ASXL1, CD302, RAD23A, MYOM2, RAB20, GSN, DKK2, MYO10, PGAP1, PCGF2, UBE2G2, FAM114A1, CCK, LGR4, RPSA, FKBP4, VCL, C1orf54, NQO1, RIOX1, CTNNAL1, DKK1, MICAL2, VPS52, NAT10, AKR1C1, MCCC2, PLCXD1, PLXNA1, KDSR, KIF14, LSM8, COQ3, ATP6V0C, HOXD13, ZFP36L1, NDUFV2, TRMT9B, TTC13, IER5, ACTN2, HSF2BP, ANAPC15, COL5A2, MTMR9, JAM3, COQ2, MACROH2A2, ZWILCH, TAGLN, FNDC3B, EZH2, ARL6IP4, SRPX2, NRP1, PCDH17, RAP2C, BHLHE40, PAM, CARHSP1, SULF1, EHD2, GFRA2, CCND1, LOXL2, POLD2, MSL1, CHIC2, NUP85, ATP5PO, TBC1D31, NEK2, ATIC, KAT2A, POLD1, MYOF, MAFF, RIPK2, PRPF3, PCDH8, S100A10, LPP, NPTXR, DLGAP5, PCCB, UBP1, ASPH, FANCI, STX10, IER3, MKKS, GCLM, SF3B3, KLHL24, KMO, MTERF3, PARVA, SLC2A3, TNFRSF12A, HYOU1, XAGE1B, CERS6, DALRD3, ZWINT, ANGEL2, NUPR1, DRAM1, NDUFA8, CDKN1C, ATG14, RAD54B, IPO5, PIM1, TRIO, LEPROT, SERPINE1, TGFBI, PTPN13, MT1H, POLE3, PAICS, NDST4, HNRNPDL, PCLAF, SLC25A15, STMN1, EGFL7, LYPD1, PDCD5, COQ7, RPL13, SUSD6, OAZ2, PROS1, GYG2, MPI, RAB1A, SLC25A11, C11orf24, NID1, NHP2, SIRPA, ANGPTL4, METTL3, CCL2, BIRC2, CKAP2, HEG1, ITM2A, TWIST1, CSRP2, QTRT1, NDUFC1, SGTA, PTPRG, HGS, ABCB6, NIF3L1, NTAQ1, STK17A, FHL1, PEG3, PKD2, JAG1, AURKA, MTR, MED24, IFT88, SLC26A2, UTP14A, PTGS1, FAM89B, TICAM2, NELL2, TIMP2, IL6ST, ZNF292, CSNK1D, DNAJB4, PRSS23, ARHGAP17, DGKZ, REXO2, MGRN1, TPX2, GP1BB, GNAI1, LTBP4, RND3, NFYC, NBL1, ASH2L, MBTPS1, GLCE, SFT2D2, SRSF9, ZC3H13, LIFR, SH2B3, ZFP36L2, TOPBP1, GAS1, ADAM19, TMED7, WDR3, UTP18, IGFBP7, ATAD2, DNAJB6, CPSF6, CDIPT, SPARC, AGPAT5, MT1F, CHAC1, DPH5, STXBP2, DOP1A, RANBP6, IFRD1, TCTN3, KCTD12, OSER1, TUBG1, OGDHL, LAMC2, CACNB2, BCR, EIF4B, SPAG7, ACVR1, ALDH7A1, RALA, WDR12, MYBBP1A, BMPR2, RUSF1, ITGAV, POGK, FAM162A, SMAD7, NUDT11, NDEL1, LMNA, ITGB5, LAMTOR2, TVP23B, NPDC1, MCUB, SAC3D1, LDB2, NPY1R, NCK2, FAM174C, KLF6, MRPL48, ZEB1, PFAS, GSTM4, SEMA3C, SPAG5, LARP6, OBI1, GFPT1, GCH1, OPTN, GALNT1, CYBRD1, SPAST, DHFR, MBD3, CD55, SRSF2, IGSF3, PRKDC, TCF7L1, ZNF710, LAMC1, BUB1B, KIF4A, MAD2L1BP, TMEM97, CDK2AP1, PSMC2, STAM, SMC2, PDE4DIP, ANXA7, NUSAP1, OLFML3, MRPS16, ERF, RGS2, CTH, ITSN1, INPP1, SRPRB, CTTN, GSTM2, PRAF2, GINS1, FAM13B, ARMC1, OSTM1, RMI1, RHOQ, RBM14, ZYX, GEMIN4, BRD7, POLR2I, THBS1, GSDME, CLEC11A, RPP25, XBP1, WASL, CNOT7, MAPK8IP3, GRK5, TP53I3, AREL1, PRORP, HMMR, CHN2, NELFE, MRPL11, ACTA2, CD58, KDELR3, CLIP1, MPHOSPH6, OLFM1, SYNM, TUBB6, PTDSS1, PPIC, NXT1, ALG6, MCCC1, NOC2L, SNAI2, WIPI1, SLC30A1, FNBP1, FAM3C, MTMR14, PADI2, ENPP1, RECQL4, SEC23B, IFT25, SYT1, NDUFA7, VRK1, GYS1, TCF7L2, COG7, PLCG1, MT1E, SMARCC1, PTEN, RGS4, PRMT1, CAND1, NELFB, SECISBP2, NEO1, DAPK1, SH3GLB1, ZC3H4, ECD, MRPL35, SLC4A7, PMVK, NLGN4X, BCL11B, TRAP1, TMEM177, PRR14, CDC50A, CAVIN1, ARID5B, CENPM, KNTC1, ACTMAP, SSRP1, AXL, OSGEPL1, SLC27A3, LIMS1, PRKCB, GSE1, FBN1, CHSY1, CFD, SDC2, HSD17B8, RPL28, POLE, PTK7, TUBGCP4, EXT1, INPP5A, GSTM3, PALB2, LAMB3, RPUSD2, MLLT3, ADM, RNF141, PHLDA2, NUP37, CCPG1, DNAJC9, STK32B, ZNF91, PIK3CA, ZNF32, RAMP2, ASIC2, RPL39L, JAK1, PRPF8, CYP1B1, CASP8AP2, NCAPD3, GFUS, EOLA2, IRF3, NUP133, AVEN, LARS1, MFGE8, MRPS18B, ZNF672, ADRA1D, SMYD3, DST, POLA1, TMCO6, COL6A2, BIK, LRRC17, EIF2B3, TMEM70, ARTN, HERPUD1, PDS5B, ZBTB5, NCAPH2, PSIP1, CEBPD, ARHGAP19, FERMT2, DNAJC12, TPP1, TSFM, CENPU, MTREX, GCFC2, HAP1, BICD2, TTI1, SEPTIN9, TRIP13, YRDC, ABHD17A, ITM2B, CADPS2, CTSL, TM4SF1, ADO, NEU1, CDC7, TRMT2A, WASF1, CALCRL, CLEC3B, CAAP1, AHCY, RTN4, SPG11, RBMX, RBPJ, FHL2, NCAPG2, FOXM1, UGCG, LSM4, GLS, FKBP3, CDC42EP3, MRPL22, KLC1, AGAP1, COASY, RNGTT, ANKRD10, UCP2, MCM7, RPL31, PICALM, HADHA, IVNS1ABP, RBMS1, LRFN4, FAM111A, AKAP7, RACGAP1, CCDC90B, EOLA1, AMPH, ACP6, FBLN5, HDHD5, EMC9, NUAK1, KLF2, TFPT, SMG1, MRPL46, PLOD2, OSBPL1A, KIF15, RNMT, SOX2, TSR1, SUPT16H, GOLT1B, NFATC1, FANCG, ATP2B1, CENPB, DCLRE1B, VCAN, COX7C, SERPING1, MRS2, SORD, PIP4K2A, MZT2A, MARK3, ZNF211, NR3C1, UBE2C, RCOR1, FSTL1, PLAUR, SPRED2, NKX2-2, NR0B1, NR2C1, CBLB, HELLS, NCOA1, TLE2, ZNF232, CTSA, SIPA1L1, TMEM186, ARL3, NUP205, ZC2HC1A, DUSP1, PKP1, SLCO5A1, PPAT, CNOT1, SEC22B, OXLD1, UPP1, ZNF189, RNF41, CYP26B1, FUZ, SCRIB, TARBP2, FHIP2B, SLC5A6, FIRRM, PRR3, VGLL4, THTPA, NONO, GADD45GIP1, FADS2, GADD45A, PAPSS2, MRPL15, AMIGO2, EEF1AKMT3, ENTR1, PSEN1, FCGRT, HINT1, UMPS, COX15, USP14, TSC22D2, LUZP1, MT2A, RSBN1, CAMK1G, FASTKD1, PRC1, PLSCR4, DHRS7, PNKP, NAMPT, TYMS, PHC2, PRKD2, SETX, CPQ, CENPE, PRRX1, KIAA0040, PUS3, DCK, PIMREG, DHX30, ATXN2, HINFP, MDFI, RANBP1, ECI2, KPNA4, BLOC1S1, MRPS28, MZT2B, HBA2, SLC5A3, ARHGAP4, TCTA, SEC24A, ARL8B, EEF1E1, GADD45B, OGDH, ATXN10, MPHOSPH9, JMJD6, MICA, RNF111, JCAD, SRPX, APBB2, DHX35, BRCA1, MRPS31, PNMA2, SLC39A4, SMIM7, PDLIM2, BAG3, MT1HL1, EXOSC5, CLU, EPHA4, FARSA, GALE, RAI14, DLC1, EMP2, LOXL1, TTK, METTL8, SET, NT5E, COQ10B, ATOX1, KLHL18, FUBP1, RAMP1, MMP9, HMOX1, MRPL57, PHLDA1, CENPA, STC2, PEBP1, HNRNPUL1, CDK13, TLE5, RGS16, FOCAD, PTGES2, DAB2, NRDC, AAMDC, CYB5A, QSOX1, NME4, AZIN1, PRKD3, IGFBP2, PBX1, TUFM, CDKN1A, CSE1L, SGK1, KIF18A, APEX1, CAPRIN1, GTSE1, CNTRL, ABCC4, IMMT, CREB3L1, WASF3, SSBP2, MSH6, RCAN1, TUFT1, FOXC1, EXOSC10, CCN2, MAPT, SLC7A8, MAD2L1, ALDH1L1, AGBL5, DVL2, TXNIP, THYN1, GPX7, TRPM4, COX8A, ICAM4, HSPA13, ICE2, PLS3, RAP1B, MANBA, DBI, ADA, HMGB1, CXCL8, ATP1A1, EIF3L, DTL, DUS1L, SQSTM1, DNAAF5, TTC19, ATG101, SOX11, KLHL20, OPN3, ADCK2, RNASEH2A, RRBP1, INTS11, ARFIP1, MRPL13, NEMP1, NFKBIA, RRP15, TFAP2B, FOSL1, SMG8, CAD, GSTA4, DYNC2H1, KIF2A, GSTM1, JUN, EBP, PPP1R1A, EMP1, SMARCB1, ITGB3BP, HOXB13, UBAC1, PUS1, CBR4, KIF20A, MRC2, SIN3B, CBR3, FADS1, GOLIM4, MCM6, INTS8, PTGER3, ISOC1, RNF7, OSBPL10, HJURP, SNRPF, HMGB3, MSH2, NNMT, H1-10, ACBD3, ARHGAP29, MRPL23, EHMT2, MACROD1, HOXC10, MYOM1, TFPI2, TOMM22, BAZ2A, KLF7, MYLIP, ORC5, SCLY, SERTAD2, GREM1, SSX2, RFC3, ADAM9, KIF18B, ZNF692, ZDHHC4, FKBP14, TIMP3, PCDH9, LRP1, ACTR1B, DIMT1, GNG12, RRAS, RECK, AP3S1, JAKMIP2, HOOK1, CRY1, ARL2BP, NMI, NDC80, PTCD3, UBTF, GULP1, TIMELESS, MELK, DENND4C, TRAPPC12, DGAT1, CAP2, ABCD4, PTX3, GRINA, MTHFD1, WNT5A, EIF4E2, TOM1L1, ILK, CDC25C, CALCB, NEDD9, ELL2, NEB, RNF38, PCCA, FAN1, CSTF1, TSPYL2, UBE2I, CENPF, PGM3, PPP2R1B, SALL2, CDCA4, CELSR2, PLAU, RPL29, PGF, UTS2, ATP5F1D, MDFIC, CCNB1IP1, SNRNP70, TGS1, LIMA1, KLHL9, RBM7, CLCN7, PTBP3, NDUFS2, GPNMB, GGA2, DNAJC16, MBNL2, MAP1LC3B, SND1, PPOX, PDE9A, BGLAP, FOSL2, FBXO46, PAQR4, URB2, DDAH2, MAGT1, TPM1, ZNF335, PLA2G4A, CREB3L2, TOB1, CTPS1, NCKAP1L, BNIP3, SOCS1, MRPS34, EXOSC4, IDH2, NDUFB1, HBA1, WASHC2C, RETREG1, TRAF3, DAXX, RBM10, LTBP1, CDR2, RHBDF1, SAP30, SNX7, RAD51AP1, MDK, CEP55, MIF, RAB5B, SNAPC1, RAD17, ECT2, TBCD, CACNA1G, NPY, JRK, TELO2, FOXD1, ATAT1, FNDC3A, TOP2A, DCLRE1A, ZXDC, ATP5PD, INTS9, RPL10A, SSH1, MPDU1, SH3BP5, AKAP8L, TATDN2, TACC3, TROAP, NUDT1, EIF3A, ARHGEF10, GPC4, GRB10, KLHL21, PHKA2, LDAH, NUDT3, MCM3, ABHD6, CPVL, CD63, RRAS2, RCN1, NANS, SCAP, MAN2B2, STARD13, PDGFC, GMPS, TSC22D3, BTG2, TGFBR2, NFIL3, UGDH, CNN3, ACAD8, PEA15, BAX, ADRB3, ARL1, TTC17, SAFB, MT1G, RIPK4, SIRT5, TLN2, AKR1C3, TENT5A, ID3, ATR, LTA4H, OAS3, MEIS1, TECR, HTRA1, MPZL1, ARC, IL13RA1, CCNB2, RPS9, RBMS3, ECSIT, PAGR1, ATP5MC2, PXMP2, GLB1L2, IFT122, KLF5, PCSK2, FDPS, RRP1B, PSRC1, GGH, MMP2, TLE1, GEMIN6, PRDX2, POLRMT, MRPS27, NUP93, SEC11A, MKI67, CDC20, GLG1, EPHB3, THADA, MAFG, GRP, ATXN1, PAN2, COA1, EPAS1, KIZ, PDGFA, SMURF2, THOP1, CD44, TBC1D3, UBXN8, KIT, TAF5L, TAF9B, ARGLU1, IFT81, HARS2, USP13, OSGEP, SPTAN1, SV2B, ARHGEF1, PXDC1, DNMBP, VCAM1, LRIG1, AVPI1, MAPK7, FBXL6, HOXD11, MYO1B, CBX5, IL1RAP, AGK, AHNAK, URI1, RFTN1, ZNF273, CD59, GMCL1, RFWD3, NGFR, EDF1, NOP56, PIGF, PBK, FLAD1, RUNX3, PDCD2, GCDH, LSM2, NFE2L1, RHOH, SPRY2, PAFAH1B3, IRS2, TIMM9, GALNT10, PAPPA, PPP1R15A, SEC23A, R3HDM1, STEAP1, MYLK, PTPRU, PDXDC1, AMOTL2, IGF1R, DNAJB1, LOX, RIT1, SLC24A3, ZFC3H1, PRRC2A, NCAPG, RIDA, PAK1IP1, TRMT5, ATP8B1, RRAGC, PEX6, HIRIP3, GINS2, PAIP1, INHBC, APOLD1, F2R, KATNB1, PNMA8A, SPRY1, CEP192, DCHS1, FIG4, IGFBP3, MRPS2, AKTIP, ITGB2, HSPA1A, VPS37B, POLR3K, ISYNA1, BOLA1, ZDHHC3, CCNB1, RAD51C, RAB22A, ESPL1, PMS1, AFG2B, POU3F2, RFC4, COQ9, MCM2, BLM, HIF1A, LMBR1L, HBP1, SMC4, NELFCD, DSTN, KDM5B, TGFBR3, DDB2, STAM2, ARRB2, ABI2, ANXA2, RFX5, QTMAN, SLC23A2, MCUR1, CLPP, POMT1, STIL, GEM, MAP2K3, ASS1, PPP1CA, LARS2, RPL18A, CUL1, ECM1, HMBS, UST, HNRNPA1, MEIS2, CDC25B, PTPRF, FJX1, TIMM13, PTGES3, GNPAT, RAB5A, H2BC5, PRPS1, ITPRID2, RTL8C, NUP88, P4HA2, EIF2AK3, FDXR, ADAMTS1, BACH1, STX4, SPR, EFNB1, CDKN3, CIT, ING2, DDIT3, PMP22, SAMD4A, CRIM1, HSPA1B, DERA, ACVR2B, LMNB1, NEUROD6, ALDH2, STEAP3

Column: pone.0005415.s003.xls-GS2-HancockUP
Genes (189): RUNX3, LDB2, EFNB1, PRKCB, DLGAP5, R3HDM1, DUS1L, CELSR2, RBMX, TMEM70, NELFE, RCOR1, MRPL35, NIF3L1, CAD, TFAP2B, PRC1, STK32B, DCLRE1B, AKAP7, POLD3, WDR77, GSTM1, ASIC2, TPX2, KDM5B, GLCE, ZDHHC3, NUP88, LRIG1, MEIS1, FOXM1, PRMT1, PPP1R1A, STEAP1, NELL2, SLC39A4, SMC4, PADI2, PRIM1, DIMT1, GLG1, KIF14, WDR12, EXT1, ARHGAP19, MYOM2, JAK1, CSE1L, RAD54B, GCH1, SPAG5, LSM4, NEO1, NKX2-2, PTGER3, NMI, SMARCC1, MCM7, PBX1, SMC2, SSRP1, RANBP1, CBX5, SH2B3, CCNB2, TIMELESS, SSH1, MTHFD1, ATAD2, GYG2, FNBP1, SYT1, MAD2L1BP, RNASEH2A, NELFCD, LMNB1, MKI67, BGLAP, PDSS1, AHCY, CEP55, RMI1, HOOK1, ABCB6, MAPT, IL1RAP, KIF15, CSPG5, PTPN13, BLM, SOX11, SIRPA, NUDT11, ECT2, CDKN3, WASF1, DCLRE1A, NUP85, NPY1R, RPL13, GTSE1, CDC20, NUP205, SSX2, TMEM97, APEX1, AKAP8L, RAD51C, MDFI, CDC7, NGFR, GGA2, NUP37, NDUFS2, IVNS1ABP, CENPA, FADS1, ADRB3, SLC24A3, RAD51AP1, CACNB2, ACTN2, PEG3, NOP56, AURKA, DNAAF5, MYO10, OLFM1, MKKS, FKBP4, TOP2A, PSRC1, KMO, MRPS27, CPVL, PXMP2, SALL2, GAS1, MPHOSPH6, PCCA, MSH6, EPHB3, MRPS31, PCDH17, GRK5, RSBN1, NR0B1, UMPS, IRS2, GMPS, PAICS, PBX2, RHOH, DNAJC12, TACC3, MACROH2A2, ABI2, NUDT1, PFAS, PRRX1, CTPS1, GLS, LSM2, RIDA, CNOT1, HAP1, CSTF1, GSTM2, NCKAP1L, RFC3, CENPM, DAPK1, GNPAT, HMGB3, PA2G4, SORD, TYMS, CLEC11A, GSTM4, CCK, LAMB3, ZNF232, FCGRT, ITGB3BP, CUL1, EZH2, HELLS, SLC5A6

Column: pone.0005415.s003.xls-GS2-HancockDOWN
Genes (81): LRRC17, GALNT1, DKK1, SPRY2, IGFBP3, HSPA13, MDK, SRPX2, SPARC, ARHGAP29, SCPEP1, COL6A2, NT5E, MEIS2, MANBA, SEC23A, FOXM1, APBB2, MYOF, PROS1, FBN1, ADAM19, LOXL2, ZFP36L2, PTPN12, TRAM2, PLAUR, CCN1, TPM1, SH3GLB1, XBP1, CCL2, EMP1, FOSL2, FAM3C, TLN2, GULP1, PLS3, COL5A2, TROAP, CEBPD, P4HA2, ECM1, GLS, TLE1, PALLD, PLAU, TGFBI, TFPI2, COL6A1, UGCG, PAPSS2, NFIL3, LOX, PGF, CDC25B, BHLHE40, S100A10, CREB3L2, ADM, NCOA1, SPRY1, NR3C1, PMP22, RAI14, CDKN1C, ASS1, CSRP2, CXCL8, SYNM, TRIO, CD44, SNAI2, PPIC, HEG1, PTGS1, SRPX, PEA15, GOLT1B, IL6ST, RBMS1

Column: pone.0005415.s003.xls-GS2-GangwalChIP
Genes (46): TRMT5, CDK13, EPB41L3, UTS2, ARHGAP17, DAXX, SDC2, MTMR9, PTPRG, MPI, LGR4, EXT1, DUSP5, MRPS31, RHOH, NELFE, SULF1, FCGRT, METTL3, ITGB2, NEUROD6, KATNB1, PRR3, IPO5, DNAJB6, GRK5, EXOSC4, TGFBI, SCLY, THYN1, NR0B1, TGFBR2, RPL10A, SUPT16H, PSMC2, F2R, UBXN8, CACNB2, PTX3, IGFBP3, GFPT1, ZNF672, GRB10, PCDHA12, PARP1, SECISBP2
